Gene lists read by software from the paper's tables and supplementary files (Rummagene). Names were converted to human gene symbols, whatever the organism studied; row order is not kept.

Genes (5): CPSF3 CPSF4 HNRNPA3 HNRNPM MYCN
Column: MOL2-19-741-s002.pdf-11-Unnamed_6

Genes (9): CPSF3 CPSF4 E2F1 HNRNPA3 HNRNPM PRMT5 SRSF1 SRSF3 SRSF4
Column: MOL2-19-741-s002.pdf-22-Unnamed_0

Genes (6): HNRNPA3 MYCN PRMT5 RNASEH2A SRSF1 SRSF3
Column: MOL2-19-741-s002.pdf-25-E2F1

Genes (9): AIMP2 APEX1 CPSF3 E2F1 HNRNPA3 HNRNPM MYCN SRSF1 SRSF3
Column: MOL2-19-741-s002.pdf-25-Unnamed_3

Genes (8): CPSF3 CPSF4 HNRNPA3 HNRNPM MYCN PRMT5 SRSF1 SRSF3
Column: MOL2-19-741-s002.pdf-27-Unnamed_0

Genes (12): ACIN1 BCL2L11 CFLAR CPSF3 CPSF4 DIABLO GAPDH HNRNPA3 HNRNPM SRSF1 SRSF3 SRSF4
Column: MOL2-19-741-s005.xlsx-Total_mRNA_primers-Gene_name

Genes (12): ACIN1 BCL2L11 CFLAR CPSF3 CPSF4 DIABLO HNRNPA3 HNRNPM PARP2 SRSF1 SRSF3 SRSF4
Column: MOL2-19-741-s005.xlsx-NMYC_ChIP_primers-Gene_name

Genes (12): ACIN1 BCL2L11 CDC6 CFLAR CPSF3 CPSF4 DIABLO HNRNPA3 HNRNPM SRSF1 SRSF3 SRSF4
Column: MOL2-19-741-s005.xlsx-E2F1_ChIP_primers-Gene_name

Genes (2360): AAAS AACS AARS1 AARS2 AARSD1 AASDH AASS ABCA5 ABCB6 ABCB8 ABCC10 ABCC8 ABHD14B ABHD16A ABHD18 ABI1 ABI2 ACACA ACAD11 ACADVL ACAP3 ACBD5 ACD ACIN1 ACLY ACOT8 ACOT9 ACOX1 ACSL3 ACSL6 ACTL6B ACTMAP ACTR1A ADA ADARB1 ADAT1 ADD1 ADGRA2 ADGRB2 ADGRG1 ADGRL1 ADGRL3 ADIPOR2 ADISSP ADK ADNP ADRM1 AEBP1 AFAP1 AFDN AFF2 AFF4 AFG2B AFMID AGAP1 AGAP3 AGER AGK AGPAT1 AGPAT5 AGTPBP1 AGTRAP AHCYL1 AHI1 AIFM3 AIG1 AIRIM AKAP11 AKAP9 AKNAD1 AKR1A1 AKT2 ALG3 ALKBH2 ALKBH3 ALKBH6 ALPL AMIGO3 AMMECR1L AMPD2 ANAPC10 ANAPC16 ANAPC5 ANAPC7 ANGEL2 ANGPT1 ANK1 ANK2 ANK3 ANKDD1A ANKHD1 ANKLE2 ANKMY1 ANKRD10 ANKRD11 ANKRD13A ANKRD13D ANKRD36 ANKRD36C ANKRD44 ANKRD6 ANKRD7 ANKS3 ANKZF1 ANO8 AOPEP AP1AR AP1B1 AP1G2 AP1S2 AP2M1 AP3S2 AP4E1 AP4M1 APAF1 APBB1 APBB2 APBB3 APEH APEX1 APH1A API5 APLP2 APOLD1 APP ARB2A ARF5 ARFGAP2 ARFRP1 ARHGAP12 ARHGAP21 ARHGAP23 ARHGAP26 ARHGAP33 ARHGAP36 ARHGAP44 ARHGAP5 ARHGEF1 ARHGEF10L ARHGEF11 ARHGEF25 ARHGEF40 ARHGEF7 ARL14EP ARL6IP6 ARMC6 ARMCX2 ARMCX4 ARMCX5 ARPC4-TTLL3 ARRB2 ARRDC1 ARRDC3 ASAP1 ASB8 ASCC1 ASCC2 ASIC3 ASNS ASPDH ASPH ASPHD1 ASPM ASRGL1 ASS1 ATAD2 ATAD2B ATE1 ATF2 ATF6B ATF7IP ATG12 ATG2A ATG4B ATG7 ATM ATMIN ATP11A ATP11C ATP13A1 ATP1B3 ATP2B3 ATP5F1C ATP5MC1 ATP5MF ATP5MJ ATP5PD ATP5PO ATP6V0A1 ATP6V1H ATP8A1 ATR ATXN2L ATXN7L1 ATXN7L2 AUP1 AURKA AURKB AVL9 B3GALNT2 B4GALNT1 B4GALNT3 B4GALNT4 B4GALT3 B9D1 BACE1 BAG6 BAK1 BAZ1A BBIP1 BBS4 BCAS3 BCL2L11 BCL2L13 BCL9 BCR BDH2 BECN1 BEX1 BICRA BICRAL BIN1 BIRC5 BIRC6 BIVM BLOC1S1 BLOC1S5 BLTP1 BMAL2 BMP1 BOD1L1 BPTF BRCA1 BRCC3 BRD1 BRD7 BRD8 BRF1 BRPF3 BSDC1 BTAF1 BTBD1 BTBD2 BTN2A1 BTN3A2 BTRC BUB3 BUD23 BZW1 BZW2 C10orf143 C16orf86 C18orf21 C18orf54 C2CD2L C2CD5 C2orf15 C2orf76 C3orf18 C5orf22 C5orf34 C6orf136 C9orf43 C9orf85 CABIN1 CACNB2 CALM2 CALU CAMKV CAMSAP2 CAMTA1 CAMTA2 CANT1 CANX CAPN10 CARD19 CARM1 CARMIL2 CAST CBR4 CBX2 CBX3 CCAR1 CCDC136 CCDC138 CCDC14 CCDC150 CCDC163 CCDC171 CCDC74B CCDC77 CCDC88A CCDC90B CCDC91 CCM2L CCND3 CCNDBP1 CCNL1 CCNL2 CCNY CCP110 CCT6A CCT8 CD200 CD44 CD46 CDAN1 CDC16 CDC25C CDC27 CDC45 CDC5L CDCA3 CDCA7 CDCA7L CDHR3 CDK1 CDK10 CDK16 CDK20 CDK4 CDK5 CDK5RAP1 CDK5RAP2 CDK5RAP3 CDKAL1 CDKL2 CDKN3 CELF2 CELF3 CENATAC CENPI CENPK CENPV CENPW CEP162 CEP164 CEP170 CEP43 CEP44 CEP57L1 CEP70 CEP95 CERKL CERS5 CES2 CETN3 CFAP298 CFAP68 CFL2 CFLAR CGGBP1 CHD1L CHD3 CHEK2 CHID1 CHKB CHMP4A CHN1 CHPT1 CHRD CHRNA3 CHRNA7 CHST8 CHURC1 CILK1 CIP2A CIZ1 CKB CKLF CKMT1B CLASP1 CLASP2 CLASRP CLCC1 CLCN6 CLDN12 CLEC16A CLEC4F CLHC1 CLIP1 CLIP4 CLK4 CLN3 CLN6 CLNS1A CLSTN1 CLTB CLTC CMC2 CMIP CMPK1 CMTR1 CNDP2 CNEP1R1 CNOT2 CNOT8 CNTRL CNTROB COA1 COA4 COASY COG4 COL11A2 COL13A1 COL25A1 COL6A2 COMMD3 COMMD3-BMI1 COMMD4 COMMD6 COMMD9 COP1 COPE COPS7A COQ3 COQ5 CORO6 COX16 COX5A CPNE1 CPNE7 CPSF4 CPSF6 CPSF7 CPT1B CPT1C CPXM1 CRBN CRCP CREB1 CRELD1 CRLS1 CRTC1 CRYZ CS CSDE1 CSE1L CSGALNACT2 CSNK1D CSNK1E CSNK1G3 CSPP1 CSRNP2 CTNNA1 CTNNB1 CTPS1 CTSA CTSC CTSF CTTN CTU2 CUEDC1 CUL2 CUL7 CWC25 CXorf38 CYB5R5 CYBC1 CYC1 CYFIP1 CYP2R1 CYP2U1 CYREN CYRIB CZIB DACH1 DALRD3 DAP3 DAXX DCAF10 DCAF11 DCAF17 DCAF8 DCBLD2 DCTD DCTN1 DCTN2 DCTN3 DCTN4 DCUN1D2 DCXR DDAH2 DDB2 DDIAS DDT DDX1 DDX24 DDX25 DDX27 DDX39B DDX42 DDX46 DDX5 DDX50 DDX55 DECR1 DEDD2 DEF8 DEK DELE1 DENND10 DENND1A DENND3 DENND4B DENND5A DENND6A DEPDC1 DEPDC4 DEPDC5 DERL2 DEXI DGLUCY DGUOK DHDDS DHRSX DHX30 DHX40 DHX9 DIABLO DIMT1 DLG1 DLG3 DLGAP4 DLGAP5 DLST DMTF1 DMXL2 DNA2 DNAAF5 DNAH14 DNAH6 DNAJB4 DNAJC10 DNAJC11 DNAJC12 DNAJC4 DNAJC7 DNALI1 DNM1 DNM1L DNM2 DNMT1 DNMT3B DNPEP DOC2A DOCK5 DONSON DOP1A DPAGT1 DPF1 DPH5 DPH7 DPM1 DPP7 DPY19L2 DPY19L3 DPY19L4 DPY30 DPYSL4 DRC12 DRG2 DSCC1 DSN1 DST DSTN DTNB DTNBP1 DTWD1 DTX3 DTYMK DUSP22 DVL2 DYNC1I2 DYNC1LI1 DYNC1LI2 DYNLT2B DZIP1 E2F6 EBF3 ECHDC1 ECSIT ECT2 EDC3 EDEM2 EDNRA EED EEF1D EEF2K EFCAB14 EGFL7 EGLN1 EHBP1 EHMT2 EIF2D EIF3E EIF3J EIF3K EIF4A2 EIF4B EIF4G1 EIF4G2 EIF4G3 EIF6 ELAVL4 ELK1 ELMOD1 ELMOD3 ELOC ELP2 ELP3 EMC9 EME1 EML2 EML3 EML5 EMSY ENAH ENKD1 ENO2 ENO3 ENTR1 ENTREP3 ENY2 EP300 EPB41 EPB41L2 EPB41L3 EPM2A EPN1 ERAL1 ERBIN ERCC1 ERCC2 ERCC6L ERF ERMAP ERMARD ERO1B ERVK3-1 ESRRG ETF1 ETFA EVC EWSR1 EXO1 EXO5 EXOC2 EXOC7 EXOSC10 EXOSC2 EXOSC9 EYA3 EZH2 FAAP100 FAM114A2 FAM135A FAM171A1 FAM185A FAM219B FAM222B FAM228B FAM47E FAM76B FANCG FANCI FANCL FANCM FASN FASTK FASTKD4 FBRS FBXL12 FBXL19 FBXO36 FBXO42 FBXO44 FBXW11 FCF1 FCHSD1 FDPS FDXR FGFR1 FGFR2 FGFR3 FHL1 FIBP FIGNL1 FIP1L1 FIS1 FKBP10 FKBP7 FLAD1 FLNA FLNC FLOT1 FLOT2 FLVCR1 FMC1-LUC7L2 FMN1 FNDC4 FNIP1 FNTA FOXJ3 FOXM1 FOXN3 FOXRED1 FOXRED2 FPGS FRMPD1 FSD1L FSTL4 FUBP3 FUZ FXR1 FXR2 FYN FYRD1 G2E3 GABARAPL2 GAGE1 GALNT11 GALNT14 GALT GAMT GANAB GAPVD1 GAS2L3 GAS6 GATD1 GBF1 GCC2 GDAP1 GDAP1L1 GDAP2 GDI1 GDI2 GDPD1 GFM1 GGA1 GGA3 GGCX GGT7 GID8 GIGYF1 GIGYF2 GINS1 GIT2 GLCE GLG1 GLIPR2 GLRX3 GLS GLT1D1 GLYR1 GMIP GMPPA GNAS GNE GNG2 GNL3 GNPDA2 GOLGA2 GOLGA3 GOLGA4 GOLIM4 GOLM2 GOLPH3 GON4L GORASP2 GOSR1 GOSR2 GPATCH4 GPBP1 GPR107 GPR137 GPR161 GPS2 GREB1L GRIA4 GRIK2 GRIK5 GRIN1 GRIPAP1 GRK3 GRK4 GRN GSDMB GSE1 GSG1L GSS GSTA4 GSTK1 GSTO2 GSTP1 GTF2B GTF2I GTF2IRD1 GTF3C1 GTPBP3 GTPBP8 GUF1 GUK1 GULP1 GUSB GYG2 HACL1 HAGH HARS2 HAUS1 HAUS2 HAUS5 HBS1L HCFC1R1 HCFC2 HCN3 HDAC1 HDAC10 HDAC3 HDAC8 HDAC9 HDHD2 HDX HEATR5A HEATR6 HERC4 HERPUD1 HEXD HIBCH HIPK1 HIVEP1 HM13 HMBS HMGA1 HMGCL HMGCR HMGN1 HMGN3 HNRNPA1 HNRNPA1L2 HNRNPA2B1 HNRNPC HNRNPD HNRNPDL HNRNPH1 HNRNPK HNRNPM HNRNPR HOMER2 HP1BP3 HPF1 HPS4 HROB HSD11B1L HSD17B10 HSD17B14 HSD17B4 HSF1 HSF2BP HSF4 HSPBP1 HTT HUS1 HUWE1 HYCC1 IBTK ICA1 ICE2 IDH3A IDH3B IDH3G IDS IFI27L1 IFI44 IFI44L IFT122 IFT22 IFT27 IFT52 IFT80 IFT88 IFTAP IGF2BP1 IGSF1 IGSF11 IGSF9 IKBKB IKZF4 IL11RA IL1RAP IL4I1 ILF3 ILK ILKAP IMMP1L IMPA1 IMPDH1 IMPDH2 INPP4A INPP5B INPP5E INPP5K INSIG1 INSRR INTS1 INTS10 INTS12 INTS13 INTS3 INTS6L INTS7 IP6K2 IPO13 IQCB1 IQCE IQCJ-SCHIP1 IRAK1 IRF2BP2 IRF3 IST1 ISYNA1 ITFG2 ITGB1BP1 ITGB3BP ITM2C ITSN1 IVNS1ABP JAKMIP2 JKAMP JMJD1C JMJD4 JMJD8 JTB KANK2 KANSL2 KARS1 KAT2A KAT6B KATNB1 KCNH2 KCNK2 KCNQ2 KCNT2 KCTD20 KCTD3 KCTD6 KDM4C KDM5B KDM5C KDM6A KHDRBS1 KIAA0586 KIAA1191 KIAA1755 KIDINS220 KIF1A KIF1B KIF21A KIF23 KIF27 KIF2A KIF9 KIFC3 KLC1 KLHDC2 KLHDC4 KLHL24 KMT2A KMT2B KMT5A KNSTRN KNTC1 KPNA5 KRABD4 KTN1 KYAT1 KYAT3 L2HGDH L3HYPDH L3MBTL2 LAMTOR5 LARGE2 LARP1 LARP1B LARP7 LARS1 LAS1L LBR LCA5 LDHAL6A LENG8 LEPROT LEPROTL1 LETMD1 LHX6 LIFR LIMCH1 LIMD2 LLGL1 LMBR1L LMO1 LMO7 LONRF3 LOXL1 LPGAT1 LPIN1 LPXN LRBA LRCH3 LRP8 LRR1 LRRC28 LRRC42 LRRFIP1 LRRFIP2 LSM14B LSM2 LTAP1 LTBP3 LTBP4 LUC7L LYPLAL1 LYSMD4 MACF1 MACO1 MADD MAGIX MAN2A2 MAN2C1 MANEAL MAP2 MAP3K12 MAP4K2 MAP4K4 MAP7D2 MAPDA MAPK10 MAPK12 MAPK3 MAPK8 MAPK9 MAPKAP1 MAPKAPK5 MAPKBP1 MARCHF7 MARF1 MARK3 MATCAP1 MATR3 MAX MAZ MBD1 MBOAT2 MBTD1 MCEE MCM9 MCPH1 MCRIP2 MDK MDM4 MDP1 MEAF6 MECR MED1 MED12 MED13 MED15 MED16 MED23 MED24 MED31 MEF2A MEGF11 MEIS3 MELK MESD METTL13 METTL16 METTL22 METTL23 METTL26 METTL4 METTL6 MFAP4 MFF MFGE8 MFSD11 MFSD8 MGME1 MGRN1 MIB2 MICAL1 MICOS10-NBL1 MIDN MIF4GD MIGA2 MINDY3 MINK1 MIOS MIS18BP1 MIX23 MLF2 MLH1 MLIP MLST8 MMP17 MMP24OS MMS19 MNAT1 MNMIP1 MOCS2 MORC2 MORF4L1 MORF4L2 MOSPD3 MPDU1 MPDZ MPHOSPH6 MPHOSPH8 MPHOSPH9 MPP2 MPRIP MPV17 MPZL1 MRNIP MRPL17 MRPL21 MRPL33 MRPL47 MRPL48 MRPL52 MRPL55 MRPS10 MRPS25 MRPS28 MRPS33 MRPS35 MRRF MSH5 MSL1 MSMO1 MSTO1 MTA1 MTAP MTARC1 MTCH1 MTDH MTERF3 MTF2 MTHFSD MTIF2 MTIF3 MTMR2 MTMR4 MTNAP1 MTRF1 MTRFR MTSS1 MTX2 MUC1 MUTYH MXRA7 MYCBP2 MYCN MYH10 MYL6 MYL6B MYNN MYO9A MYO9B MZF1 N4BP2L2 NAA16 NAA38 NAA60 NABP2 NACA NADK NADSYN1 NAF1 NAGK NAP1L4 NARS2 NASP NAT9 NAV1 NAV2 NAXD NAXE NBEAL2 NBN NBPF12 NBPF3 NCALD NCAM1 NCAPG NCAPG2 NCBP2 NCEH1 NCOA4 NCOA7 NCOR2 NDEL1 NDRG2 NDRG4 NDUFA3 NDUFA8 NDUFAF6 NDUFAF7 NDUFB10 NDUFB6 NDUFS1 NDUFS4 NDUFS5 NDUFS8 NDUFV1 NDUFV3 NEDD8 NEDD8-MDP1 NEIL3 NELFCD NELFE NEO1 NETO2 NEURL4 NF1 NFATC2IP NFATC4 NFE2L1 NFIB NFRKB NFYC NHSL2 NIPSNAP1 NKIRAS2 NLGN2 NLGN3 NME1 NME4 NME6 NNAT NOL10 NOL4 NOL6 NONO NOP16 NOP56 NPIPA1 NPM3 NPR2 NPRL2 NPRL3 NQO2 NRDC NREP NRM NRP1 NSD2 NSDHL NSL1 NSMF NSUN5 NT5C NTAN1 NTAQ1 NTHL1 NTMT1 NTPCR NTRK1 NTRK3 NUBP2 NUCB2 NUDT1 NUDT16L1 NUDT22 NUDT5 NUDT7 NUMA1 NUP205 NUP54 NUP58 NUP62 NUP85 NUSAP1 NVL OBI1 OBSL1 OCIAD1 ODF2 OGFOD2 OGG1 OLA1 OPA1 OPN3 ORC3 ORMDL1 OS9 OSBPL6 OSBPL7 OSGEP OXA1L OXSM P2RX4 P4HA1 P4HA2 P4HB P4HTM PABPC1 PABPC1L PABPC4 PACC1 PACRGL PACSIN2 PAFAH1B1 PAICS PAIP1 PAK2 PAN2 PAPOLA PAPSS1 PAQR3 PARD3 PARK7 PARL PARP6 PARPBP PATZ1 PAXBP1 PAXX PCBP2 PCBP3 PCBP4 PCLAF PCM1 PCMT1 PCNT PCNX3 PCNX4 PCSK6 PCYT2 PDCD10 PDCD2 PDCD6 PDCD6IP PDE4C PDE4DIP PDE6B PDE6D PDE9A PDLIM4 PDLIM7 PDS5A PELP1 PEMT PET100 PEX1 PEX2 PEX6 PFDN1 PFDN2 PFDN5 PFKM PFN2 PFN4 PGAP2 PGF PGM3 PGRMC1 PGS1 PHACTR4 PHB1 PHC1 PHC2 PHC3 PHF1 PHF12 PHF20 PHF20L1 PHF3 PHF7 PHKB PHKG2 PHTF2 PHYH PHYHIPL PHYKPL PI4KB PICALM PICK1 PIGF PIGP PIGQ PIH1D1 PIK3C3 PIMREG PIN1 PINX1 PIP5K1A PITPNB PITPNC1 PKD2 PKIB PKM PKN2 PKP4 PLAC1 PLAGL1 PLCB4 PLD3 PLEKHA1 PLEKHB2 PLEKHG2 PLEKHG4 PLEKHH3 PLEKHJ1 PLEKHM2 PLEKHO1 PLK4 PLOD1 PLSCR1 PLXNB2 PMF1-BGLAP PMS1 PMS2 PNKP PNO1 PNPO POC1A POC1B POC5 POFUT2 POLB POLDIP3 POLI POLL POLM POLQ POLR1B POLR2G POLR2H POLR2J3 POLR3H POLRMT POMT1 POMT2 POP5 POPDC3 PPA2 PPDPF PPFIA2 PPFIBP1 PPHLN1 PPIG PPIH PPIL2 PPIL3 PPIP5K2 PPM1M PPOX PPP1CC PPP1R11 PPP1R12A PPP1R3E PPP2R2B PPP2R3A PPP2R3C PPP2R5C PPP2R5D PPP4R1 PPP6R1 PPP6R2 PPP6R3 PQBP1 PRAF2 PRAME PRC1 PRCD PRDM8 PRDX2 PRDX5 PREB PRKAA1 PRKAR1A PRKCSH PRKRA PRMT1 PRMT7 PRORP PRP4K PRPF40A PRPH PRPS2 PRPSAP2 PRR5 PRRC2C PRSS12 PSAP PSAT1 PSMA1 PSMA3 PSMA4 PSMA5 PSMB3 PSMB5 PSMC3IP PSMC5 PSMD11 PSMD4 PSME3IP1 PSMG1 PSPH PSTPIP1 PTBP1 PTDSS2 PTER PTGES3 PTGES3L-AARSD1 PTGFR PTGR2 PTH1R PTK2 PTMS PTP4A2 PTPA PTPN1 PTPN13 PTPN18 PTPN23 PTPRF PTPRK PTPRN PTPRS PTS PTTG1IP PUDP PUF60 PUM2 PUS1 PUS7 PUS7L PVR PXMP2 PXMP4 PXN PYCR1 PYCR2 QPCTL QRSL1 QTGAL QTRT1 R3HCC1L R3HDM2 R3HDM4 RAB18 RAB22A RAB24 RAB28 RAB34 RAB3GAP2 RAB4A RAB5C RAB5IF RAB6A RABEP1 RABEPK RABGGTB RAC3 RACGAP1 RAD1 RAD17 RAD51 RAD51C RAD52 RAI14 RALGAPB RALGDS RALGPS2 RALY RALYL RAMP2 RANBP17 RANBP3 RANGAP1 RANGRF RAP1B RAP1GDS1 RAPGEF1 RAPGEF4 RAPGEFL1 RASGRP2 RB1 RBBP5 RBBP7 RBBP9 RBFOX2 RBIS RBM14-RBM4 RBM18 RBM23 RBM25 RBM3 RBM39 RBM4 RBM41 RBM5 RCC1 RECQL4 REEP4 RELCH REPIN1 REPS1 RERE RFC2 RFC4 RFC5 RFESD RGMA RGP1 RHBDD1 RHBG RHOBTB3 RHOC RHOT1 RHOT2 RIC3 RILPL1 RIPK2 RLIG1 RMDN1 RMND1 RMP64 RND2 RNF126 RNF130 RNF14 RNF146 RNF167 RNF175 RNF181 RNF214 RNF216 RNF38 RNF40 RNF41 RO60 ROBO1 ROBO3 RPAIN RPE RPF2 RPGR RPL10 RPL17 RPL18A RPL24 RPL35A RPL39L RPL7L1 RPLP0 RPN2 RPP14 RPS15A RPS25 RPS3A RPS5 RPS6KA6 RPS6KB1 RPS6KB2 RPS6KC1 RPS6KL1 RPS9 RPUSD1 RREB1 RRP7A RSAD1 RSKR RSL1D1 RSPRY1 RSRC2 RTEL1 RTN3 RTN4 RUBCN RUFY3 RUNX1T1 RUSC1 RWDD1 RWDD4 RYR2 SAAL1 SALL2 SAMD3 SAMD4B SAP30BP SAP30L SAR1A SARAF SAT1 SAT2 SCAI SCAMP5 SCAP SCARB1 SCARF2 SCFD1 SCG5 SCLT1 SCLY SCMH1 SCN5A SDF2 SDHAF3 SDHC SDR39U1 SEC14L1 SEC22A SEC23A SEC24C SEC31A SEC31B SECISBP2 SELENOI SEMA3A SEMA6D SENP2 SEPTIN11 SEPTIN2 SEPTIN4 SEPTIN5 SEPTIN7 SEPTIN9 SERBP1 SERINC2 SETD2 SETD5 SETD6 SETD9 SETMAR SETX SEZ6L2 SF3A3 SFXN1 SFXN2 SGCE SGO1 SGPL1 SGSM2 SGSM3 SH2B1 SH3KBP1 SH3YL1 SHARPIN SHC2 SHF SHKBP1 SIGIRR SINHCAF SIRAL2 SIRT6 SIRT7 SKA2 SKIC3 SKP1 SKP2 SLAIN1 SLC11A2 SLC12A6 SLC16A7 SLC20A1 SLC20A2 SLC22A17 SLC25A1 SLC25A14 SLC25A16 SLC25A23 SLC25A36 SLC25A39 SLC25A40 SLC27A1 SLC29A1 SLC30A5 SLC30A9 SLC35B1 SLC35B3 SLC35D4 SLC35E3 SLC37A3 SLC37A4 SLC38A1 SLC38A10 SLC38A2 SLC38A5 SLC38A6 SLC39A10 SLC39A11 SLC39A13 SLC39A9 SLC4A2 SLC4A3 SLC5A6 SLC66A1 SLC66A2 SLC6A2 SLC6A8 SLC75A1 SLC9A5 SLC9D1 SLMAP SLTM SLU7 SLX4IP SMAD5 SMAD9 SMARCA4 SMARCAL1 SMARCB1 SMARCC1 SMARCD1 SMC4 SMC5 SMG7 SMIM7 SMIM8 SMPD4 SMPDL3A SMTN SMURF2 SMYD3 SMYD5 SNAP23 SNAP91 SNAPC5 SND1 SNRNP70 SNRPD2 SNRPD3 SNRPE SNRPG SNRPN SNURF SNX14 SNX15 SNX16 SNX19 SNX5 SNX6 SOCS4 SOCS7 SOD1 SOD2 SON SORBS1 SORBS2 SORD SOS1 SOX5 SP3 SPAG4 SPAG5 SPAG9 SPART SPATA18 SPATA6 SPATS2 SPCS1 SPCS2 SPDL1 SPEG SPG21 SPHK1 SPIN1 SPINDOC SPNS1 SPNS2 SPOP SPRING1 SPTAN1 SPTBN4 SRA1 SREK1 SREK1IP1 SRP19 SRRM1 SRSF10 SRSF3 SRSF4 SRSF6 SS18 SS18L1 SSBP2 SSBP3 SSBP4 SSNA1 ST3GAL1 ST3GAL4 ST3GAL5 ST3GAL6 ST7 ST8SIA2 STAC3 STAG1 STAG2 STAM STAP2 STARD4 STAT1 STAT2 STAT3 STAU1 STAU2 STK16 STK25 STK36 STK4 STK40 STMN4 STMP1 STOML2 STRA6 STRADA STUB1 STX16 STXBP4 STYXL1 SUB1 SUCLA2 SUDS3 SUGP2 SULF2 SULT4A1 SUMF1 SUMF2 SUN1 SUOX SUPT20H SUPT4H1 SUSD1 SYNCRIP SYNE2 SYNGAP1 SYNRG SYP SYT1 SYTL4 SYVN1 TAF11 TAF15 TAF6 TAF6L TANC2 TANK TARBP1 TARBP2 TARDBP TARS2 TAS2R14 TASOR2 TATDN1 TATDN2 TBC1D10B TBC1D14 TBC1D19 TBC1D5 TBC1D7 TBC1D9B TBCD TBCEL TBCK TBL1XR1 TBX3 TBXAS1 TCEA1 TCEA2 TCEAL3 TCEAL4 TCEANC TCERG1 TCF12 TCF25 TCF3 TCF7 TCF7L2 TCOF1 TCP1 TCTN1 TCTN2 TEAD1 TEAD2 TECPR1 TELO2 TENT2 TEX22 TEX261 TEX9 TFCP2 TFDP1 TFDP2 TFG TFR2 TFRC THADA THAP12 THAP5 THAP6 THBS3 THOC2 THOC6 THRAP3 THSD7B THTPA THUMPD2 THYN1 TIMM21 TIMM50 TIMMDC1 TJP1 TLCD3B TLE3 TLE4 TLK2 TM2D1 TM2D3 TMBIM6 TMC6 TMEM106C TMEM120B TMEM126B TMEM128 TMEM135 TMEM138 TMEM141 TMEM145 TMEM14B TMEM150A TMEM161B TMEM175 TMEM179B TMEM183A TMEM192 TMEM214 TMEM234 TMEM248 TMEM259 TMEM33 TMEM39A TMEM62 TMEM63B TMEM67 TMEM68 TMEM94 TMPO TMSB15B TMUB2 TMX2 TNFRSF10B TNFRSF19 TNIK TNKS TNRC18 TNRC6A TOM1L2 TOMM40 TOP1MT TOP2B TOP3B TOP6BL TOR1B TOX2 TP53 TP53I3 TPCN2 TPD52L2 TPM3 TPP1 TPP2 TPRA1 TPRKB TPT1 TPTE TRA2A TRAF4 TRAFD1 TRAPPC12 TRAPPC13 TRAPPC2 TRAPPC3 TRDMT1 TREX2 TRIM14 TRIM16 TRIM2 TRIM24 TRIM28 TRIM32 TRIM33 TRIM35 TRIM37 TRIM39 TRIM65 TRIP12 TRIT1 TRMT1 TRMT11 TRMT2A TRMT2B TRMT44 TRMT61B TRNAU1AP TRNT1 TRO TROAP TRPC1 TRPT1 TSC2 TSC22D2 TSEN54 TSFM TSLIG1 TSLIG3C TSPAN4 TSPAN9 TSPYL2 TSR1 TSTD2 TTC21B TTC23 TTC3 TTC38 TTC8 TTF2 TTI1 TTLL5 TTYH3 TUB TUBD1 TUBGCP3 TUBGCP4 TUSC3 TXN TXN2 TXNDC17 TXNL4A TXNRD1 TYK2 U2AF1 U2AF1L4 U2AF2 U2SURP UBA1 UBA2 UBA52 UBAC2 UBAP1 UBAP2 UBAP2L UBE2A UBE2B UBE2C UBE2D1 UBE2D3 UBE2E1 UBE2E3 UBE2F UBE2J2 UBE2L3 UBE2S UBE2V1 UBE3A UBE4A UBFD1 UBN2 UBR3 UBR4 UBXN2B UBXN8 UCHL1 UCK1 UFD1 UFM1 UIMC1 ULK3 UMPS UNC119 UNC119B UNC79 UQCC1 UQCC6 UQCRH UQCRQ URI1 URM1 UROD UROS USB1 USF1 USP10 USP13 USP15 USP21 USP25 USP28 USP33 USP34 USP39 USP4 USP54 UTP6 UTY VAPA VARS2 VAV2 VEGFA VEZT VPS13D VPS26A VPS28 VPS29 VPS35 VPS35L VPS39 VPS8 VRK1 VTI1B WARS1 WASF1 WBP1 WBP2 WDFY1 WDFY3 WDR26 WDR27 WDR35 WDR45 WDR54 WDR73 WDR75 WDR77 WDR90 WIPI2 WIZ WNK1 WNK2 WNK3 WNT10A WRAP73 WSB1 WSCD2 XKR9 XPA XPNPEP1 XPO1 XPO4 XPO6 XPO7 XPR1 XRCC5 XRCC6 XRN2 YAP1 YDJC YEATS2 YIF1A YIPF1 YIPF2 YIPF3 YKT6 YME1L1 YPEL3 YTHDF3 YWHAE YWHAH YY1AP1 ZBED11 ZBTB1 ZBTB35 ZC3H14 ZC3H4 ZC3H7A ZC3HC1 ZCCHC17 ZCCHC7 ZCWPW1 ZDHHC16 ZFAND4 ZFP62 ZFX ZFYVE19 ZFYVE27 ZGRF1 ZHX3 ZKSCAN3 ZKSCAN8 ZMAT4 ZMAT5 ZMIZ2 ZMYM2 ZMYM6 ZMYND11 ZMYND8 ZNF100 ZNF101 ZNF121 ZNF195 ZNF207 ZNF232 ZNF263 ZNF266 ZNF268 ZNF274 ZNF280D ZNF320 ZNF334 ZNF384 ZNF385A ZNF385D ZNF415 ZNF43 ZNF431 ZNF444 ZNF467 ZNF512 ZNF512B ZNF532 ZNF559 ZNF559-ZNF177 ZNF561 ZNF562 ZNF610 ZNF611 ZNF618 ZNF621 ZNF627 ZNF638 ZNF652 ZNF655 ZNF692 ZNF707 ZNF711 ZNF714 ZNF74 ZNF740 ZNF76 ZNF770 ZNF775 ZNF780B ZNF814 ZNF821 ZNF862 ZNF875 ZNF92 ZNG1E ZNHIT3 ZNRD2 ZNRF1 ZSCAN29 ZSCAN32 ZSCAN9 ZSWIM8 ZZEF1 ZZZ3
Column: MOL2-19-741-s006.xlsx-CHP134_T1-44_vs_CHP134_DMSO-Gene

Genes (1216): AAAS ABCA10 ABCA8 ABCD3 ABCF3 ABI3BP ACAD11 ACADM ACADVL ACAP3 ACD ACIN1 ACTN1 ACTR1A ACY1 ADAMTS6 ADAR ADCK5 ADCY6 ADD3 ADK AFDN AFF4 AFMID AGA AGER AGPAT1 AHI1 AIM2 AIP AKT2 ALDH16A1 ALDH18A1 ALG13 ALG8 ALKBH3 ANAPC10 ANAPC16 ANAPC4 ANKAR ANKMY1 ANKRD36 ANKRD37 ANKRD49 ANKS3 ANXA2 AOPEP AOX1 AP1G1 AP1S2 AP2M1 APBB3 APC APEH APLP2 APP ARAP1 ARB2A ARFGAP2 ARFIP1 ARHGAP22 ARHGAP27 ARHGAP5 ARHGEF25 ARHGEF3 ARIH2 ARMC10 ARMC9 ASCC1 ASCC2 ASL ASNS ASPH ASPHD1 ATF6 ATF7IP ATG2A ATG9A ATP11A ATP11B ATP5MF ATP5PO AUP1 AURKB AVIL AVL9 AZI2 B4GALT3 BAG6 BANF1 BAX BAZ2A BBIP1 BBOF1 BBS1 BBS9 BCAR1 BCL2L12 BCL9 BCS1L BDP1 BECN1 BLOC1S5 BLTP2 BNC2 BOD1 BRCA1 BRD1 BRD10 BRD9 BRF1 BSDC1 BTAF1 BTBD10 BTN2A2 BTN3A2 BUD23 C19orf47 C2CD5 C5orf22 CACNA1C CALD1 CALM1 CALU CAMK2D CAMK2G CAMTA1 CANT1 CAPRIN2 CASK CAST CATSPER2 CCDC107 CCDC169 CCDC171 CCDC181 CCDC57 CCDC66 CCDC78 CCDC85A CCDC85C CCDC90B CCDC92 CCHCR1 CCNL2 CCNT2 CCT6A CCT8 CD164 CD44 CD46 CD47 CD59 CD99L2 CDADC1 CDAN1 CDC25C CDC27 CDCA3 CDK10 CDK20 CDK5 CDK5RAP1 CDK5RAP3 CEBPZOS CELF1 CENPM CEP57L1 CFAP119 CFAP57 CFL2 CHAF1A CHCHD7 CHD1L CHD3 CHD9 CHEK2 CHID1 CHN1 CILK1 CIRBP CKAP2L CKLF CLASP1 CLBA1 CLCC1 CLEC16A CLK1 CLN6 CLTCL1 CNBP CNDP2 CNOT1 CNOT4 CNOT7 CNOT8 CNTNAP3B COL13A1 COMMD3 COMMD6 COP1 COPE COPS4 COPS8 COX16 COX7A2 CPEB2 CPEB3 CPNE1 CPSF6 CPSF7 CPT1B CPT1C CRAT CREM CRYZ CSE1L CSNK1D CSTPP1 CTDSPL2 CUL2 CUL5 CWC25 CYBC1 CYP20A1 CYREN CZIB D2HGDH DALRD3 DAP3 DAXX DCAF10 DCAF6 DCAF8 DCXR DDIT3 DDR2 DDX39B DDX42 DDX46 DDX5 DDX50 DEDD2 DEK DENND10 DENND4C DENND5A DENND6A DESI2 DGUOK DHRS11 DHX15 DIMT1 DIS3 DISP1 DLG1 DLGAP4 DLGAP5 DLST DMXL2 DNAH11 DNAJC10 DNAJC2 DNAJC24 DNHD1 DNM1 DNM1L DPH3 DPH5 DPM1 DPY19L3 DPY30 DRC8 DRP2 DTX3 DTYMK DXO DYSF E2F6 ECSIT EDIL3 EDNRA EEF1D EEF2K EFCAB6 EFEMP1 EFEMP2 EGLN1 EHBP1 EHMT2 EIF2A EIF2D EIF3E EIF3F EIF4A1 EIF4A2 EIF4B EIF4E2 EIF4G2 EIF4G3 EIF6 ELF2 ELOC ELOVL5 EMC1 EMC9 EME1 EML3 EMP3 ENDOV ENKD1 ENO2 ENTPD6 ENTR1 ENY2 EOLA2 EPB41L3 EPB41L5 EPG5 EPN1 EPS15L1 ERAP2 ERCC1 ERCC2 EVA1A EWSR1 EXO5 EXOC7 EXOG EXOSC9 EYA3 FAAP24 FAM120C FAM13A FAM177A1 FAM185A FAM193B FAM219B FAM227B FAM228B FAM3A FAM76B FAP FASTK FASTKD3 FBRS FBXL12 FBXL13 FBXL19 FBXO38 FBXO41 FCHSD1 FDPS FER FGFR1 FHL2 FIBP FIP1L1 FKBP10 FLACC1 FLII FLNA FLNC FLOT1 FLOT2 FLT3LG FLYWCH1 FN1 FPGS FPGT FRMD6 FSTL1 FUT8 FXYD5 GAA GABBR1 GAK GALK2 GALNT2 GANAB GAPVD1 GBF1 GDAP1 GGA1 GIGYF2 GIN1 GINS1 GK5 GLIS3 GLRX3 GLYATL2 GMPR2 GNAS GNL3 GNPDA2 GOLGA2 GOLGA4 GOLGA7 GOLGA8B GOLPH3L GORAB GORASP2 GOSR2 GPBP1 GPR108 GPR137 GPR137B GRB10 GRIK2 GRN GSN GSTK1 GTF2H1 GTF3C1 GUCD1 GUK1 GYS1 HACD1 HACD3 HCFC1R1 HDAC10 HDAC7 HDHD2 HEXD HIBCH HIF1A HLA-DMA HM13 HMGA1 HMGCL HMGN1 HMGN3 HNRNPA1 HNRNPA2B1 HNRNPC HNRNPD HNRNPH1 HNRNPK HNRNPM HNRNPUL2 HPS3 HSD17B4 HSD3B7 HSDL2 HSF1 ICMT IDH3B IDS IFI16 IFI44 IFT88 IFTAP IKBKG IL11RA IL12A IL17RC IL4I1 IL4R IL7 ILF3 ILK ILKAP IMMP2L IMPDH2 INF2 ING4 INIP INO80E INTS3 IP6K2 IQCJ-SCHIP1 IRAK1 IRF3 IRF7 ITGA10 ITGA3 ITGA7 ITGB1BP1 ITGB5 ITPK1 ITSN1 IVD IVNS1ABP JMJD4 JTB KANK2 KAT2A KAT6B KCNMA1 KCTD10 KCTD13 KCTD17 KDELR2 KDM4C KDM8 KIAA0319L KIAA1191 KIAA1217 KIF2C KLC1 KLHDC4 KNOP1 KPNA5 KRABD4 KYAT3 L3HYPDH L3MBTL1 L3MBTL2 LAMTOR2 LAMTOR5 LARP1B LARP7 LDB2 LGALS1 LIAS LMBR1 LMF2 LMO7 LNPK LOXL1 LOXL2 LRBA LRCH3 LRR1 LRRC27 LRRC42 LSM14A LTA4H LTAP1 LTBP1 LTBP4 LY6E LYPLAL1 MADD MAN2B2 MANBA MAP2 MAP4 MAP4K2 MAP4K4 MAPK11 MAPK8 MAPK8IP3 MARCHF3 MATR3 MBD4 MBIP MBNL1 MBOAT2 MCCC2 MED12 MEF2A MEGF8 METTL16 METTL21A METTL22 METTL23 METTL26 METTL5 METTL8 MFGE8 MFSD11 MFSD12 MGAT4B MGLL MGME1 MICALL2 MITD1 MIX23 MLPH MOB1A MOB1B MOK MORF4L2 MOSPD1 MOV10 MPV17 MRNIP MRPL11 MRPL21 MRPL22 MRPL33 MRPL43 MRPL52 MRPL55 MRPS18C MSTO1 MTCH1 MTCH2 MTERF4 MTFR1L MTIF2 MTRF1 MTX3 MYL6 MYLK MYO18A MYO19 NAALAD2 NABP1 NAGK NAP1L1 NAP1L4 NASP NAT1 NCOA6 NCOR1 NCS1 NDEL1 NDUFAF7 NDUFB6 NDUFS4 NDUFS5 NDUFS8 NDUFV3 NEDD1 NEDD8 NEDD8-MDP1 NEIL1 NEK6 NELFE NEMF NETO2 NEURL4 NFAT5 NFE2L1 NFIB NFRKB NFXL1 NFYC NGLY1 NHLRC3 NISCH NIT2 NKIRAS2 NLRP1 NME3 NME6 NME7 NMRK1 NOMO3 NONO NPAS2 NPEPL1 NPIPA7 NPIPB4 NPRL2 NRDC NREP NRIP1 NRP1 NSDHL NSL1 NSRP1 NT5C NT5DC3 NT5E NTAN1 NTHL1 NTMT1 NTPCR NUBP1 NUCB2 NUDT1 NUDT16L1 NUDT22 NUDT4 NUP214 NUP50 NUP54 NUP62 NUTF2 NVL ODF2 ODF2L ODR4 OFD1 OGT OMA1 OPA1 OPTN ORC2 OS9 OSBPL9 OSGEP PABPC1 PABPC1L PABPC4 PAIP1 PAM PAN2 PAPOLA PARD6G PARK7 PARL PARPBP PAXX PBX1 PBXIP1 PCBP2 PCBP4 PCED1A PCK2 PCMT1 PCNT PCYT2 PDCD6IP PDE4DIP PDGFC PDK1 PDZD11 PEA15 PEF1 PET100 PEX16 PEX26 PFDN1 PFDN4 PFKM PGAP2 PGBD2 PGM3 PHC2 PHF20 PHF20L1 PHKG2 PHPT1 PHTF1 PHYH PIEZO1 PIF1 PIGP PIN1 PIP5K1A PISD PITPNB PKM PKP4 PLAT PLD1 PLD3 PLEKHA2 PLEKHA5 PLEKHA7 PLEKHB2 PLEKHH3 PLPP5 PMM1 PMM2 PMS1 PNKP PNPT1 POC1B PODNL1 POLD2 POLDIP3 POLE4 POLK POLM POLR2I POLR3H PORCN POSTN POT1 PPDPF PPFIBP1 PPHLN1 PPIA PPIH PPIL3 PPIL6 PPM1A PPM1N PPP1R10 PPP1R11 PPP1R12A PPP2R2B PPP2R5D PPP2R5E PPP4C PPP6R3 PQBP1 PRC1 PREPL PRIMPOL PRKX PRMT1 PROSER3 PRP4K PRPF40A PRPSAP2 PSG4 PSMA6 PSMC3IP PSMC5 PSMD2 PSME3IP1 PSMG1 PTBP1 PTBP2 PTK2 PTK7 PTPN4 PTPRF PTTG1IP PUF60 PUS7L PXDN PYCR1 RAB18 RAB22A RAB23 RAB24 RAB28 RAB5IF RABGAP1L RABL2B RAC1 RAD51C RAD52 RALGAPB RALGPS2 RALY RANGRF RAP1B RAP1GDS1 RB1CC1 RBCK1 RBFOX2 RBM14-RBM4 RBM23 RBM39 REPIN1 RERE RFX5 RGL2 RGMA RGP1 RGS19 RGS5 RGS7 RHBDD1 RHBDD3 RHOBTB3 RHOC RIBC1 RIMS1 RIPK1 RMDN1 RMP64 RNF115 RNF126 RNF146 RNF181 RNF185 RNF216 RNF220 RNF38 ROBO3 RPAIN RPGRIP1L RPL10A RPL17 RPL36 RPL7L1 RPLP0 RPN2 RPS21 RPS24 RPS6KC1 RPS7 RTCA RTF2 RUVBL2 RWDD1 RWDD2B RWDD4 RXFP1 RXYLT1 S100PBP SALL1 SAP30BP SAP30L SAR1A SART3 SAT1 SAT2 SCAMP5 SCPEP1 SCRIB SCUBE3 SCYL1 SDCCAG8 SEC11A SEC11C SEC14L1 SEC22C SEC31A SEMA3A SEPTIN11 SEPTIN2 SETD5 SF1 SF3B3 SFI1 SGCA SGCE SH3YL1 SHKBP1 SHOC2 SHPRH SHROOM4 SIPA1L1 SIRT7 SKA2 SKP1 SLC11A2 SLC14A1 SLC16A4 SLC23A2 SLC25A14 SLC25A29 SLC25A36 SLC25A39 SLC29A1 SLC35D4 SLC38A6 SLC39A13 SLC39A7 SLC3A2 SLC44A1 SLC4A7 SLC5A6 SLC68A1 SLC6A8 SLC75A1 SLC7A6 SLC9D1 SLCO1B3 SLIT2 SLMAP SMARCA1 SMARCAL1 SMARCD1 SMNDC1 SMPD1 SMPD4 SNAP23 SNAP25 SNRPD2 SNRPG SNURF SNX11 SNX14 SNX17 SNX2 SNX5 SOCS4 SORBS3 SPAG9 SPART SPATA6L SPECC1L SPEG SPINDOC SPTAN1 SREK1 SREK1IP1 SRGAP1 SRSF11 SSBP2 SSNA1 SSX2IP ST3GAL6 STAC STAG2 STARD3NL STAT1 STAT2 STK32A STK36 STK39 STOML1 STRADA STT3A STUB1 STX16 STX4 STXBP4 STYXL1 SUB1 SUMF1 SUN1 SUOX SUPT20H SUPV3L1 SVIL SYCP2 SYNCRIP SYNE2 SYNGR2 SYTL2 TAF15 TAF1B TAMM41 TANC1 TANC2 TANK TARBP2 TASOR2 TAX1BP1 TBC1D15 TBC1D17 TBC1D19 TBC1D22A TBC1D5 TBCD TBCEL TBCK TCEAL3 TCEAL4 TCERG1 TCF12 TCOF1 TCP11L2 TECR TENM2 TFEB TFG TFPI TFPI2 THADA THBS3 THOC6 THYN1 TIA1 TIAL1 TIMP1 TJP1 TLK2 TM2D1 TM4SF1 TMBIM6 TMEM106A TMEM106C TMEM107 TMEM120A TMEM126B TMEM138 TMEM141 TMEM175 TMEM177 TMEM179B TMEM205 TMEM208 TMEM214 TMEM216 TMEM218 TMEM230 TMEM263 TMEM41A TMEM63A TMEM68 TMEM8B TMEM9 TMEM91 TMEM94 TMEM98 TMSB15B TMTC3 TNC TNPO2 TOGARAM1 TOM1 TOM1L1 TOP2B TPCN2 TPM1 TPM2 TPP2 TPRA1 TPRKB TRA2A TRAFD1 TRDMT1 TREX2 TRIM4 TRIM5 TRIP12 TRIP4 TRMT2B TRPC1 TRPM7 TRPT1 TSR1 TTC13 TTC23 TTC31 TTLL4 TTLL5 TUFT1 TUG1 TUSC3 TWF1 U2AF1 U2AF2 UBA1 UBAP2L UBE2C UBE2D2 UBE2D3 UBE2E1 UBE2E3 UBE4A UBR4 UBXN11 UBXN6 UBXN8 UCHL1 UEVLD UFM1 ULK3 UPF3B UQCRH URB2 UROS USB1 USF1 USP10 USP14 USP28 USP33 USP8 UTP6 VAPA VCAN VEGFA VEZT VMP1 VPS26A VPS28 VPS29 VPS41 VPS8 VTI1B WBP1 WDR11 WDR75 WNK1 WRAP73 XPA XPO1 XPO7 XRN1 XRN2 XRRA1 YEATS2 YIPF1 YIPF6 YJU2B YKT6 YME1L1 YPEL5 YTHDF3 YWHAE ZBED11 ZBTB21 ZBTB7B ZC3H18 ZDHHC11 ZDHHC20 ZDHHC24 ZDHHC3 ZDHHC5 ZFHX4 ZFYVE27 ZGRF1 ZMYM2 ZMYM3 ZMYM5 ZMYND8 ZNF121 ZNF133 ZNF180 ZNF195 ZNF2 ZNF226 ZNF254 ZNF26 ZNF277 ZNF287 ZNF3 ZNF300 ZNF345 ZNF346 ZNF383 ZNF384 ZNF462 ZNF530 ZNF559-ZNF177 ZNF608 ZNF638 ZNF655 ZNF692 ZNF695 ZNF707 ZNF75D ZNF791 ZNF845 ZNG1B ZNHIT3 ZNRD2 ZRANB2 ZSWIM8 ZWILCH ZZZ3
Column: MOL2-19-741-s006.xlsx-GIMEN_T1-44_vs_GIMEN_DMSO-Gene

Genes (224): ACLY ADAMTS13 ADIPOR2 AFF4 AFMID AGBL3 ALDOA ALS2CL ANKRD11 ANKS3 ANO6 AP1S2 ARFGAP2 ARHGAP36 ARHGAP44 ARPC4-TTLL3 ATOSB BLTP1 BORA C12orf57 C21orf58 C9orf85 CAMK2D CARF CCDC159 CCDC163 CDC25C CENPH CENPS-CORT CERKL CHRNA1 CHSY1 CIBAR1 CLASP1 CLHC1 CLN6 CNOT10 CNTRL COMMD3 CREB3L2 CRYZL1 CTNNA2 CYREN DDR2 DDX46 DEDD DHX40 DLST DNA2 DNAH14 DOC2A DPCD DSN1 E2F1 EEF1D EIF4G1 ELF4 ELMO2 ELP2 ERI1 ETFRF1 EXTL3 FAHD2B FAM219B FAM227A FAM227B FAM228B FAM78B FBXL6 FCHO1 FHAD1 FLNA FOXM1 FSD1L FXR1 GALT GATD3 GMPPA GRIA2 GRIN1 GRIP1 HDAC2 HDAC8 HECTD2 IFI27L1 IFNAR1 IMPA1 INSRR KCNQ3 KCTD1 KCTD20 KDM1B KIAA1614 LARP1B LIG3 LIN7B LLGL2 LMBR1L LOXL3 LRBA LRRC23 LRRC27 LRTOMT LYNX1 LYSMD4 MAGI2 MAGIX MAP1A MAP7D2 MAPK9 MBNL2 MCEE MCM9 MDN1 MFF MICAL1 MINK1 MPP3 MRPL55 MRTFB MTA1 MTMR2 MTRF1 MYH10 MYL6 NAALAD2 NEK1 NEURL1B NFIA NKTR NR2C1 NRCAM NSG1 NTAQ1 OBSCN OCRL OGG1 P2RX5 PAFAH2 PARPBP PCNX1 PDXDC1 PGAP2 PHF12 PHF20L1 PIK3CB PLAGL1 PLEKHG4 PLSCR1 POLM POMT2 POU2F1 PPP1R9A PRDM2 PRKN PRPF40A PSAP PSMC2 PTGFR QTRT1 RAI14 RALB RALGAPA1 RAPH1 RARA RBM12B RGS7 RPS6KA2 RPUSD3 RTF2 RUSC2 SALL2 SCAPER SCARB1 SFXN2 SGIP1 SH3GLB2 SHANK2 SHISA6 SHKBP1 SKIC8 SLC25A45 SLC38A12 SMIM29 SMNDC1 SNRNP70 SPATS2L SPIDR SPIN1 ST6GAL1 STARD4 SUSD1 TACC2 TADA2A TEAD4 TIAM2 TMCC1 TMEM147 TMEM39A TMEM62 TPRA1 TSNARE1 TTLL3 TUBB3 TUBD1 TUBGCP4 UNC5CL UROS USP53 VAMP1 VPS28 WDFY2 WDR45 ZC3H11A ZHX3 ZMYM1 ZNF100 ZNF461 ZNF529 ZNF559 ZNF573 ZNF692 ZNF7 ZNF780B
Column: MOL2-19-741-s007.xlsx-E2F1Cr_DMSO_vs_WTE2F1_DMSO-gene

Paper: PMC11887678
